Paper: PMC10942784
Gene lists read by software from the paper's tables and supplementary files (Rummagene). Names were converted to human gene symbols, whatever the organism studied; row order is not kept.

Column: elife-90993-fig6-data1.xlsx-Cntrl_vs_IP_BE2C-Unnamed_13
Genes (5): LUC7L3, NASP, JMJD6, PPIL4, SET

Column: elife-90993-fig6-data1.xlsx-BE2C-Unnamed_13
Genes (13): CPSF6, JMJD6, RPS7, PFKFB2, DHX40, DNAJA1, LUC7L3, KPRP, LUC7L2, KATNAL2, PUF60, PPIL4, SPIN1

Column: elife-90993-fig6-data1.xlsx-SKNAS-Unnamed_13
Genes (30): DDX3X, NONO, NME1, CPSF6, KPNB1, NPM1, PHRF1, LMNA, GTF2I, JMJD6, PUF60, UBE2O, LUC7L, ABCF1, SSRP1, FRG1, SFPQ, DDX1, HNRNPD, RBM39, U2AF2, DHX40, XRCC5, PSMD3, PPIL4, DDX46, MYH9, EIF3B, PPIB, DHX8

Column: elife-90993-fig6-data1.xlsx-SKNAS-Unnamed_14
Genes (46): HNRNPD, SLAIN2, NONO, FRG1, U2AF2, DDX3X, LUC7L3, NME1, PUF60, EIF3B, RPL10, CFL1, RPS17, DHX40, DDX46, EIF4A2, SFSWAP, EIF5B, SSRP1, GTF2I, PSMD3, PHRF1, EIF4A1, LANCL2, PPIL4, HDLBP, RPL11, DHX8, UBE2O, XRCC5, RPL22, PPIB, LUC7L, RBM39, SFPQ, ABCF1, YBX1, KPNB1, RPS27A, NPM1, DDX1, MYH9, LMNA, LUC7L2, CPSF6, JMJD6
